Gene lists read by software from the paper's tables and supplementary files (Rummagene). Names were converted to human gene symbols, whatever the organism studied; row order is not kept.

Genes (17): MUC5B, MUC4, MUC6, MUC5AC, MUC2, MUC16, MUC20, MUC1, MUC17, MUC8, MUC12, MUC21, MUC19, MUC7, MUC15, MUC13, MUC22
Column: v1.xml-Table_1-Mucin

Paper: PMC8724396
